Paper: PMC8934697
Source: Rummagene, which extracts columns of genes from supplementary tables. Genes are given as human symbols even where the study used another organism, and not in the table's order.

Column: ioab193.nxml--Antibody_target
Caption: serum albumen for 1.5 h at room temperature. Sections were probed with antibodies in **Table 1**  Antibody detailsFOXL2FRZBGATA4POD1WNT3AZFX
Genes (5): FOXL2 FRZB GATA4 WNT3A ZFX
